Paper: PMC10683325
Gene lists read by software from the paper's tables and supplementary files (Rummagene). Names were converted to human gene symbols, whatever the organism studied; row order is not kept.

Column: 12915_2023_1755_MOESM1_ESM.xlsx-GENE_target-GENES_FEMALE
Caption: N = 44. Details of the specific miRNAs can be found in Additional file **1**  Additional file 1: Table S1. The response of miRNAs expression following exercise in males, Table S2. The response of miRNAs expression following exercise in females, Table S3. Comparison of expression levels of miRNAs at baseline between males and females, Table S4. Comparison of expression levels of miRNAs post exercise bout between males and females, Table S5. Interaction analysis: miRNAs whose response to an acute bout of exercise differed between sexes, Table S6. miRNA gene targets and skeletal muscle enriched genes, Table S7. Over-representation analysis of sex-biased miRNA gene targets at baseline, Table S8. Over-representation analysis of sex-biased miRNA gene targets from interaction analysis, Table S9. Correlation analysis of circulating sex hormones and sex-biased miRNAs, Table S10. Transcription factor enrichment analysis of sex-biased miRNAs at baseline, Table S11. Transcription factor enrichment analysis of sex-biased miRNAs from interaction analysis
Genes (765): AASDHPPT, ABCB1, ABCF2, ABHD12, ABI2, ABR, ACBD7, ACSBG1, ADARB2, ADD3, ADM, ADNP, AGO2, AKAP6, AKIRIN1, ALG10, AMOTL1, ANAPC13, AP2B1, AP4B1, APPL2, ARAP2, ARCN1, ARF1, ARHGAP32, ARHGEF12, ARHGEF28, ARID1A, ARID4B, ARID5B, ARL14EPL, ARL8B, ARMCX6, ARTN, ASAP2, ASB8, ASPH, ATF4, ATL2, ATM, ATP13A3, ATP13A4, ATP1A1, ATP2A2, ATP2B1, ATP5MC3, ATP5PB, ATP6AP1, ATP9A, ATXN10, B3GNT2, B4GAT1, BAG2, BARX2, BBS10, BCL2, BLMH, BLOC1S4, BMI1, BMP2K, BMPR1A, BOD1L1, BRD2, BRD3, BRPF3, BTAF1, BTBD1, BTF3L4, BTG1, BTG3, BUB1, BUD23, C10orf88, C1orf52, C9orf40, CA2, CA8, CACNG8, CALHM5, CALM1, CAMSAP2, CAMTA1, CAND1, CANX, CAPRIN1, CAPRIN2, CARM1, CAT, CAV1, CBX3, CBX5, CBX6, CCL3, CCN2, CCNE1, CCNE2, CCNT2, CD274, CD4, CD47, CD9, CDC25A, CDC27, CDC5L, CDCA3, CDH1, CDK12, CDK2, CDKN1B, CDS1, CELF1, CELF2, CEMIP2, CEP170, CFL1, CFTR, CHD1L, CHMP2B, CHUK, CIBAR1, CKAP4, CLDN1, CLIC4, CLTC, CMTM6, CNGA2, CNKSR3, CNNM4, CNOT10, CNP, COIL, COL5A1, COMMD3-BMI1, COX7A2L, CPEB2, CPEB4, CPSF2, CPSF7, CPT2, CRCP, CREB3L1, CREBBP, CREBRF, CSMD1, CTDSPL, CTNND1, CTTN, CUL3, CXCL2, CYB5A, DACT3, DBT, DCTN5, DCUN1D3, DDIAS, DDIT4, DDX24, DDX3X, DDX5, DDX6, DEK, DENND4B, DHTKD1, DHX15, DICER1, DLAT, DMD, DNAJB14, DPP9, DR1, DSEL, DST, DSTYK, DUSP10, DUSP18, DUSP2, DYNC2LI1, DYRK1A, E2F1, ECT2, EDEM2, EEIG1, EFEMP1, EFR3A, EGLN1, EIF4G1, ELOC, ELOVL4, ELOVL5, EMC1, ENTPD1, ENTREP3, EPB41L3, EPDR1, EPHA2, EPHA4, ERBIN, ERGIC1, ERGIC2, ERH, ERO1A, ESD, ESR1, ETS2, ETV1, F2R, F3, FABP7, FADS1, FAM120A, FAM135A, FAM168B, FAM217B, FAR1, FBN2, FBXO28, FBXO3, FBXO33, FBXW7, FEM1B, FEM1C, FIGN, FKBP3, FMNL2, FNBP1L, FNDC3A, FOS, FOXJ3, FOXO1, FOXO3, GABBR2, GALNT10, GAPVD1, GATA3, GATAD2B, GBF1, GDAP2, GDE1, GDI1, GDI2, GFPT1, GNAQ, GNPDA2, GOLGA4, GOLGA7, GOLT1B, GPAT4, GPATCH2, GPATCH8, GPD2, GPR137C, GRB10, GSPT1, GTF2A1, GTPBP2, GYS1, H2BC8, H3-3A, H4C14, H4C15, HAS2, HAT1, HAX1, HECTD1, HEXIM1, HLA-DMB, HMGN5, HNRNPA0, HNRNPA2B1, HOXA10, HOXB6, HPRT1, HRK, HS3ST1, HS6ST3, HSP90B1, HSPA14, HSPA2, HSPA5, HSPA8, HYCC2, ID1, ID4, IGF1R, IKBKG, IL1R1, IL6, IL6ST, INAFM1, INHBA, INO80D, INSR, INTS13, IPO8, IREB2, IRS1, ISCA2, ITGA3, ITGAV, ITGB1, ITGBL1, ITPRIPL2, JAK1, KANSL3, KCNAB1, KCNT2, KDELR3, KDM1A, KIAA0040, KIF1B, KIF5B, KIT, KLF2, KLF3, KLF6, KLHL42, KPNB1, KRAS, LAMC1, LAPTM4A, LATS2, LBR, LCORL, LDHA, LEPROT, LGALS8, LIF, LIFR, LMBR1L, LMO2, LNPEP, LOC124902436, LPAR1, LRP1, LUC7L2, MACF1, MAFB, MALT1, MAP4K3, MAPRE1, MARCHF6, MATR3, MAZ, MBNL1, MCTS1, MDM2, MDM4, MECP2, MED13, MEF2C, MET, METAP1, MFGE8, MFHAS1, MGAT4A, MGMT, MIER3, MINK1, MKNK2, MLEC, MMP2, MMP9, MPPED2, MREG, MSH2, MSI2, MSMO1, MT1E, MTOR, MTRF1L, MXD1, MYCBP, MYL9, MYZAP, N4BP2, NABP1, NACA, NAE1, NAMPT, NAP1L1, NAP1L2, NBEA, NCAPG2, NCOA3, NDE1, NDRG1, NDUFB4, NECAB1, NETO2, NFIA, NFIX, NFKBIA, NHS, NIPBL, NKX3-1, NLRP3, NMNAT2, NONO, NOTCH2NLA, NOVA2, NQO1, NR4A3, NRP1, NSD3, NSUN3, NT5DC1, NTAQ1, NUCKS1, NUCLEOLIN, NUDT19, NUDT3, NUFIP2, NUP155, NUP98, NXN, OAZ1, OBI1, OGT, OSBPL3, OSCP1, OTUD7B, OXSR1, P4HA1, PAFAH1B1, PAM, PANK3, PARP1, PATL1, PAX4, PAX6, PBX2, PBX3, PCSK2, PDE12, PDE4C, PDE4DIP, PDIK1L, PDS5B, PDZD8, PEAK1, PFDN2, PHC3, PHF19, PHLDA1, PHLPP2, PHTF2, PIGA, PIK3CD, PIK3R1, PIKFYVE, PIP4K2B, PLAGL2, PLD1, PLEC, PLEKHA3, PLEKHB2, PLPP3, PLXDC2, PNKD, PNMA2, PNRC1, POFUT3, POLR3B, POLR3G, POTEG, POTEM, POU2F1, PPARGC1B, PPIF, PPM1E, PPM1F, PPP1CB, PPP1R10, PPP1R12A, PPP1R15B, PPP1R9B, PPP2R5A, PRDM1, PRKAR1A, PRKDC, PRLR, PRNP, PRP4K, PRPF6, PRPF8, PRPS2, PRR14L, PRRC2C, PSMD7, PSME4, PTBP2, PTBP3, PTEN, PTGES3, PTGS2, PTPN1, PUM1, QSER1, RAB1A, RAB21, RAD21, RANGAP1, RAP2C, RAPGEF2, RASA2, RASGRP1, RASSF3, RBBP7, RBM27, RBM4, RBX1, RC3H2, RCAN2, RCOR1, RDX, REEP3, REPS1, RFX1, RGS1, RGS2, RHOB, RHOBTB3, RIF1, RIMOC1, RMDN3, RMI1, RNF139, RNF19A, RNF213, RNF34, RNF44, ROCK1, ROCK2, RPA2, RPL37, RPN1, RPS4X, RPS6KA1, RRAS2, RRP12, RSBN1, RTN4, RUNX1, SBNO1, SCAF11, SCARB1, SCML1, SEC24A, SEC24B, SEC31A, SECISBP2L, SELENOI, SEMA3A, SEPTIN11, SEPTIN2, SERINC1, SERP1, SESN3, SETD3, SETD5, SETX, SFMBT2, SFT2D2, SGK3, SH3RF1, SIKE1, SINHCAF, SIPA1L1, SIX4, SKA2, SKP1, SLC12A7, SLC15A4, SLC25A25, SLC25A3, SLC25A37, SLC2A4, SLC35A5, SLC35B4, SLC35F5, SLC38A1, SLC4A7, SLC7A5, SMAD4, SMARCAD1, SMARCD1, SMC1A, SMG1, SMIM13, SMS, SNRNP48, SNRPE, SNX24, SNX25, SOBP, SON, SOS2, SOX11, SOX2, SOX5, SOX9, SP1, SP110, SP2, SP3, SPPL2A, SPRY1, SRGAP2, SRGN, SRRM2, SRSF1, SRSF11, STARD10, STARD13, STAT1, STAT3, STAT5A, STC1, STC2, STEAP4, STMN1, STOM, STRBP, SULT1B1, SUN1, SUPT16H, SYNCRIP, SYNGR2, SYNJ1, SYNJ2BP, SYNPO2, SYPL1, SYT16, TADA2B, TAL1, TAOK1, TAX1BP1, TBC1D15, TBC1D30, TBK1, TBX18, TCERG1L, TCF12, TCF7L2, TENT5A, TENT5B, TERF2IP, TET3, TFAP2A, TGIF1, THAP1, TICRR, TJP1, TLCD4, TLL1, TLR4, TM4SF1, TMBIM1, TMED2, TMEM123, TMEM132D, TMEM14C, TMEM168, TMEM178B, TMEM185B, TMEM200C, TMEM64, TMEM65, TMEM67, TMEM69, TMPPE, TMTC2, TNFRSF21, TNIP3, TNPO1, TNRC6A, TNS3, TOB1, TOMM70, TOX, TP53, TP53BP1, TP53INP2, TPRKB, TRA2B, TRIM37, TRPV2, TSC22D2, TSG101, TTBK2, TTC17, TTC33, TTF2, TVP23C, TWF1, U2SURP, UBE2G1, UBE2H, UBP1, UBQLN1, UBR3, UGGT1, UGP2, ULK1, USP15, USP46, USP51, USP54, UTP20, VCP, VEGFA, VIM, VLDLR, WAC, WASF2, WASL, WDFY1, WDFY3, WDR41, WDR43, WDR47, WDR7, XIRP2, XKR4, XPO1, XPO5, YWHAB, YWHAG, YY1, ZBED4, ZBED6, ZBTB18, ZBTB20, ZBTB38, ZBTB44, ZC3HAV1L, ZDHHC6, ZEB1, ZFAND5, ZFHX4, ZFP37, ZFX, ZFY, ZMAT2, ZMIZ1, ZMYM2, ZMYND11, ZMYND8, ZNF121, ZNF148, ZNF275, ZNF334, ZNF365, ZNF367, ZNF439, ZNF460, ZNF529, ZNF585A, ZNF609, ZNF664, ZNF699, ZNF791, ZNF800, ZNF823, ZNHIT3

Column: 12915_2023_1755_MOESM1_ESM.xlsx-GENE_target-GENES_BASE_SM
Genes (234): ABLIM2, ACE2, ACKR5, ACTA1, ACTN2, ACTN3, ADAD2, ADAMTS19, ADGRG5, ADH1C, ADPRHL1, ADTRP, ALPK3, ANK1, ANKRD2, ANKRD23, ANO5, APOBEC2, ART3, ASB16, ASB2, ATP1A2, ATP2A1, B3GALT5, BCL2L10, BIN1, CA3, CACNB1, CAPN9, CASQ1, CASTOR2, CAVIN4, CCIN, CDH15, CEP55, CHAC1, CHIT1, CHRNA10, CHRNB1, CHRNB4, CIMIP6, CKM, CKMT2, CLCN4, CLIC5, CORO6, CRYBG2, DDC, DDIT4L, DDN, DLX4, DPEP3, DUSP26, EEF1A2, ENO3, EPHA10, ERLN, EVA1A, FAM81B, FEM1A, FHL3, FITM1, FLNC, FOXQ1, FSD2, FZD9, GARIN1B, GFI1B, GPR18, H3C1, HEATR9, HEPHL1, HHATL, HJV, HRC, HS3ST3A1, HSPB7, IHH, IL5, IP6K3, JPH1, JSRP1, KBTBD12, KCNA7, KCNJ11, KIF14, KLHDC7B, KLHL14, KLHL30, KLHL41, KMO, KRT24, LBP, LDB3, LIPI, LMO1, LMOD2, LMOD3, LRRC2, LRRC63, LRRC66, LRRIQ3, MAPK12, MAPT, MB, MCOLN2, MCTP2, MGAM, MN1, MYBPC1, MYBPC2, MYH1, MYH2, MYL11, MYL3, MYO1A, MYOM1, MYOM2, MYOT, MYOZ1, MYOZ2, MYOZ3, NEB, NKAIN2, NMRK2, NOS2, NPY1R, NPY5R, NRAP, OBSCN, ODAD2, OSBPL6, OVOL1, P2RX3, P2RY2, PADI2, PCDH17, PEBP4, PERM1, PFKM, PGM1, PHKG1, PIK3CG, PKIA, PLCD4, PLD4, PLIN4, PLPP7, PNMA5, PPP1R1A, PPP1R27, PRKCQ, PROB1, PRSS37, PTGES3L, PTPRH, PYGM, PYY, RAPSN, RBM24, RBP2, RETREG1, RLN2, RPL3L, RYR1, SCIN, SCN4A, SDR42E1, SEMA3D, SGCA, SIX4, SLC16A10, SLC2A14, SLC2A4, SLC36A2, SLC51B, SLC5A11, SLC5A9, SLC6A15, SLC9A2, SLCO5A1, SLN, SMIM2, SMIM24, SMIM43, SMPX, SMTNL1, SMTNL2, SPAG17, SPATA4, SPIB, SPINK1, SPTB, SRL, SRPK3, ST6GALNAC1, STAC3, STMN4, SYCP1, SYNPO2L, SYPL2, TAC1, TBX15, TCAP, TDRD5, TM4SF18, TMEM171, TMEM182, TMEM38A, TNFSF8, TNNC1, TNNC2, TNNI1, TNNI2, TNNT1, TNP1, TOX3, TPM3, TRARG1, TRDN, TRIM50, TRIM54, TRIM63, TRIM72, TTN, TUBAL3, TXLNB, UBE2QL1, USH1C, USP13, YBX3, ZBP1, ZFR2, ZNF730

Column: 12915_2023_1755_MOESM1_ESM.xlsx-GENE_target-GENES_INTERACTION_SM
Genes (228): ABLIM2, ACE2, ACKR5, ACTA1, ACTN2, ACTN3, ADAD2, ADAMTS19, ADGRG5, ADH1C, ADPRHL1, ADTRP, ALPK3, ANK1, ANKRD2, ANKRD23, ANO5, APOBEC2, ART3, ASB12, ASB16, ASB2, ATP1A2, ATP2A1, B3GALT5, BIN1, CA3, CACNB1, CAPN9, CASQ1, CASTOR2, CAVIN4, CCIN, CDH15, CEP55, CHAC1, CHRNA10, CHRNB1, CHRNB4, CIMIP6, CKM, CKMT2, CLCN4, CLIC5, CORO6, CRYBG2, DDC, DDIT4L, DDN, DLX4, DPEP3, DUSP26, EEF1A2, ENO3, EPHA10, ERLN, EVA1A, FAM81B, FEM1A, FHL3, FITM1, FLNC, FOXQ1, FSD2, FZD9, GARIN1B, GFI1B, GPR18, H3C1, HEATR9, HEPHL1, HHATL, HJV, HRC, HS3ST3A1, HSPB7, IHH, IL5, IP6K3, JPH1, KBTBD12, KCNA7, KCNJ11, KIF14, KLHDC7B, KLHL14, KLHL41, KMO, KRT24, LBP, LDB3, LIPI, LMO1, LMOD2, LMOD3, LRRC2, LRRC63, LRRC66, LRRIQ3, MAPK12, MAPT, MB, MCOLN2, MCTP2, MGAM, MN1, MYBPC1, MYBPC2, MYH1, MYH2, MYL11, MYL3, MYO1A, MYOM1, MYOM2, MYOT, MYOZ1, MYOZ2, MYOZ3, NEB, NKAIN2, NMRK2, NOS2, NPY1R, NPY5R, NRAP, OBSCN, ODAD2, OSBPL6, OVOL1, P2RX3, P2RY2, PADI2, PCDH17, PEBP4, PERM1, PFKM, PGM1, PHKG1, PIK3CG, PKIA, PLCD4, PLD4, PLIN4, PNMA5, PPP1R1A, PPP1R27, PRKCQ, PROB1, PRSS37, PTPRH, PYGM, PYY, RAPSN, RBM24, RBP2, RETREG1, RLN2, RPL3L, RYR1, SCIN, SCN4A, SDR42E1, SEMA3D, SGCA, SIX4, SLC16A10, SLC2A14, SLC2A4, SLC51B, SLC5A11, SLC5A9, SLC6A15, SLC9A2, SLCO5A1, SLN, SMIM2, SMIM24, SMIM43, SMPX, SMTNL1, SMTNL2, SPAG17, SPATA4, SPIB, SPINK1, SPTB, SRL, SRPK3, ST6GALNAC1, STAC3, STMN4, SYCP1, SYNPO2L, SYPL2, TAC1, TBX15, TCAP, TDRD5, TM4SF18, TMEM171, TMEM182, TMEM38A, TNFSF8, TNNC1, TNNC2, TNNI1, TNNI2, TNNT1, TNP1, TOX3, TPM3, TRARG1, TRDN, TRIM50, TRIM54, TRIM63, TRIM72, TTN, TUBAL3, TXLNB, UBE2QL1, USH1C, USP13, YBX3, ZBP1, ZFR2, ZNF730

Column: 12915_2023_1755_MOESM1_ESM.xlsx-GENE_target-GENES_MALE_SM
Genes (228): ABLIM2, ACE2, ACKR5, ACTA1, ACTN2, ACTN3, ADAD2, ADAMTS19, ADGRG5, ADH1C, ADPRHL1, ADTRP, ALPK3, ANK1, ANKRD2, ANKRD23, ANO5, APOBEC2, ART3, ASB16, ASB2, ATP1A2, ATP2A1, B3GALT5, BCL2L10, BIN1, CA3, CACNB1, CAPN9, CASQ1, CASTOR2, CAVIN4, CCIN, CDH15, CEP55, CHAC1, CHRNA10, CHRNB1, CHRNB4, CIMIP6, CKM, CKMT2, CLCN4, CLIC5, CORO6, CRYBG2, DDC, DDIT4L, DDN, DLX4, DPEP3, DUSP26, EEF1A2, ENO3, EPHA10, ERLN, EVA1A, FAM81B, FEM1A, FHL3, FITM1, FLNC, FOXQ1, FSD2, FZD9, GARIN1B, GFI1B, GPR18, H3C1, HEATR9, HEPHL1, HHATL, HJV, HRC, HS3ST3A1, HSPB7, IHH, IL5, IP6K3, JPH1, KBTBD12, KCNA7, KCNJ11, KIF14, KLHDC7B, KLHL14, KLHL41, KMO, KRT24, LBP, LDB3, LIPI, LMO1, LMOD2, LMOD3, LRRC2, LRRC63, LRRC66, LRRIQ3, MAPK12, MAPT, MB, MCOLN2, MCTP2, MGAM, MN1, MYBPC1, MYBPC2, MYH1, MYH2, MYL11, MYL3, MYO1A, MYOM1, MYOM2, MYOT, MYOZ1, MYOZ2, MYOZ3, NEB, NKAIN2, NMRK2, NOS2, NPY1R, NPY5R, NRAP, OBSCN, ODAD2, OSBPL6, OVOL1, P2RX3, P2RY2, PADI2, PCDH17, PEBP4, PERM1, PFKM, PGM1, PHKG1, PIK3CG, PKIA, PLCD4, PLD4, PLIN4, PNMA5, PPP1R1A, PPP1R27, PRKCQ, PROB1, PRSS37, PTPRH, PYGM, PYY, RAPSN, RBM24, RBP2, RETREG1, RLN2, RPL3L, RYR1, SCIN, SCN4A, SDR42E1, SEMA3D, SGCA, SIX4, SLC16A10, SLC2A14, SLC2A4, SLC51B, SLC5A11, SLC5A9, SLC6A15, SLC9A2, SLCO5A1, SLN, SMIM2, SMIM24, SMIM43, SMPX, SMTNL1, SMTNL2, SPAG17, SPATA4, SPIB, SPINK1, SPTB, SRL, SRPK3, ST6GALNAC1, STAC3, STMN4, SYCP1, SYNPO2L, SYPL2, TAC1, TBX15, TCAP, TDRD5, TM4SF18, TMEM171, TMEM182, TMEM38A, TNFSF8, TNNC1, TNNC2, TNNI1, TNNI2, TNNT1, TNP1, TOX3, TPM3, TRARG1, TRDN, TRIM50, TRIM54, TRIM63, TRIM72, TTN, TUBAL3, TXLNB, UBE2QL1, USH1C, USP13, YBX3, ZBP1, ZFR2, ZNF730

Column: 12915_2023_1755_MOESM1_ESM.xlsx-TF_BASE-Term
Genes (378): AFF4, AGO2, AHR, AKT1, AKT2, APEX1, AR, ARID3A, ARNT, ASCL2, ASXL1, ATF1, ATF2, ATF3, ATF4, ATOH8, BACH1, BANP, BATF, BCL11A, BCL3, BCL6, BCLAF1, BCOR, BHLHE40, BMAL1, BMI1, BMP4, BMPR1A, BPTF, BRCA1, BRD2, BRD3, BRD4, CBFB, CBX3, CCND1, CCNT2, CDK12, CDK4, CDK6, CDK7, CDK8, CDK9, CDKN2A, CDX2, CEBPA, CEBPB, CEBPD, CHD2, CHD8, CNOT3, CREB1, CREBBP, CTBP1, CTCF, CTCFL, CTNNB1, CUX1, DAXX, DDX5, DDX6, DNMT1, DNMT3A, DNMT3B, E2F1, E2F2, E2F3, E2F4, E2F6, E2F7, EBF1, EED, EGFR, EGR1, EGR3, EHMT2, ELF1, ELF3, ELK1, ELK3, EP300, EP400, EPAS1, ERG, ESR1, ESR2, ESRRG, ETS1, ETS2, ETV5, EZH2, FGFR1, FLI1, FOS, FOSB, FOSL1, FOSL2, FOXA1, FOXA2, FOXD3, FOXK1, FOXM1, FOXO1, FOXO3, FOXP2, FOXP3, FUS, GABPA, GATA1, GATA2, GATA3, GATA4, GFI1, GLI1, GNRH1, GREB1, GRHL2, GRHL3, GTF2B, GTF2F1, HAND2, HCFC1, HDAC1, HDAC2, HDAC3, HDAC4, HES1, HEXIM1, HEY1, HIF1A, HMGA1, HMGN3, HNF1A, HNF4A, HNF4G, HOXA10, HOXA9, HOXB7, HOXC9, HOXD10, HSF1, ICE1, IFNB1, IFNG, IKZF1, IL1B, IL4, IL6, ILF3, ING2, INTS11, INTS13, INTS3, IRF1, IRF3, IRF4, JAG1, JMJD1C, JUN, JUNB, JUND, KAT2B, KAT7, KAT8, KDM1A, KDM2B, KDM4C, KDM5B, KDM6A, KHSRP, KLF1, KLF11, KLF2, KLF3, KLF4, KLF5, KLF8, KMT2A, KMT2C, KMT2D, LARP7, LEF1, LIN28A, LIN28B, LMO2, LMO3, LYL1, MAF, MAFK, MAPK1, MAPK14, MAX, MAZ, MBD3, MECOM, MECP2, MED1, MED12, MEF2A, MEIS1, MEN1, MITF, MNT, MRTFA, MTA3, MUC1, MXI1, MYB, MYBL2, MYC, MYCN, MYF5, MYF6, MYH11, MYOCD, MYOD1, MYOG, NANOG, NCOA1, NCOR1, NELFA, NELFE, NFATC1, NFATC3, NFE2, NFE2L2, NFIC, NFKB1, NFKB2, NFYA, NFYB, NIPBL, NKX2-1, NKX2-5, NOTCH1, NR0B2, NR1H2, NR1H3, NR1H4, NR2C2, NR2F1, NR2F2, NR3C1, NR3C2, NR4A1, NR5A2, NRF1, OGG1, PAX5, PBX1, PBX2, PBX3, PELP1, PHF8, PIM1, PKM, PLK1, PML, POU2F1, POU2F2, POU5F1, PPARA, PPARG, PRAME, PRDM1, PSMD9, PTEN, RAD21, RARA, RB1, RBBP5, RBL2, RBPJ, RCOR1, REL, RELA, REPIN1, REST, RFX5, RNF2, RREB1, RUNX1, RUNX1T1, RUNX2, RUNX3, RXRA, SAP30, SETD1A, SFPQ, SIN3A, SIX1, SIX2, SIX5, SMAD1, SMAD2, SMAD3, SMAD4, SMC1A, SMC3, SNAI1, SNAI2, SON, SOX10, SOX2, SOX9, SP1, SP2, SP4, SPI1, SPRR2A, SRC, SREBF1, SREBF2, SRF, SRSF1, STAG1, STAT1, STAT2, STAT3, STAT5A, STAT5B, STAT6, SUMO1, SUMO2, SUPT5H, TAF1, TAF15, TAF7, TAL1, TBL1XR1, TBP, TCF12, TCF21, TCF3, TCF4, TCF7L2, TEAD1, TEAD4, TET2, TFAP2A, TFAP2C, TFAP4, TGFB1, THAP1, THAP11, TLR2, TLR4, TLX1, TLX3, TNF, TNFSF12, TP53, TP63, TP73, TRIM24, TRIM25, TRIM28, TRIM32, TWIST1, UBTF, USF1, USF2, VDR, WDR5, XBP1, YAP1, YY1, ZBTB16, ZBTB17, ZBTB33, ZBTB7A, ZEB1, ZEB2, ZIC1, ZNF143, ZNF384, ZNF76

Column: 12915_2023_1755_MOESM1_ESM.xlsx-TF_interact-Term
Genes (338): AFF4, AGO2, AHR, AKT1, AKT2, APEX1, AR, ARID3A, ARNT, ASXL1, ATF1, ATF2, ATF3, ATF4, BACH1, BATF, BCL11A, BCL3, BCL6, BCLAF1, BCOR, BHLHE40, BMAL1, BMP4, BMPR1A, BPTF, BRCA1, BRD2, BRD3, BRD4, CBFB, CBX3, CCND1, CCNT2, CDK4, CDK7, CDK8, CDK9, CDKN2A, CDX2, CEBPA, CEBPB, CHD2, CHD8, CNOT3, CREB1, CREBBP, CTCF, CTCFL, CTNNB1, CUX1, DAXX, DDX5, DDX6, DNMT1, DNMT3A, DNMT3B, E2F1, E2F2, E2F3, E2F4, E2F6, E2F7, EBF1, EED, EGFR, EGR1, EGR3, ELF1, ELK1, ELK3, ELL2, EP300, EP400, EPAS1, ERG, ESR1, ESR2, ESRRG, ETS1, ETS2, ETV5, EZH2, FGFR1, FLI1, FOS, FOSB, FOSL1, FOSL2, FOXA1, FOXA2, FOXD3, FOXK1, FOXM1, FOXO1, FOXO3, FOXP2, FOXP3, GABPA, GATA1, GATA2, GATA3, GATA4, GATA6, GFI1, GLI1, GNRH1, GRHL3, GTF2B, HAND2, HCFC1, HDAC1, HDAC2, HDAC3, HDAC4, HES1, HEY1, HIF1A, HMGA1, HMGN3, HNF1A, HNF4A, HNF4G, HOXA10, HOXA9, HOXB13, HOXC9, HOXD10, ICE1, IFNB1, IFNG, IKZF1, IL1B, IL4, IL6, ING2, INTS13, IRF1, IRF3, IRF4, JAG1, JMJD1C, JUN, JUNB, JUND, KAT7, KDM1A, KDM2B, KDM4C, KDM5B, KDM6A, KLF1, KLF11, KLF2, KLF3, KLF4, KLF5, KLF8, KMT2A, KMT2C, KMT2D, LARP7, LIN28A, LIN28B, LMO2, LMO3, MAF, MAFK, MAPK14, MAX, MAZ, MBD3, MECOM, MED1, MEF2A, MEIS1, MEN1, MITF, MNT, MRTFA, MTA3, MXI1, MYB, MYBL2, MYC, MYCN, MYF5, MYF6, MYH11, MYOCD, MYOD1, MYOG, NANOG, NCOR1, NELFA, NELFE, NFATC1, NFATC3, NFE2, NFE2L2, NFIC, NFKB1, NFKB2, NFYA, NFYB, NIPBL, NKX2-1, NKX2-5, NOTCH1, NR0B2, NR1H2, NR1H3, NR1H4, NR2F1, NR2F2, NR3C1, NR3C2, NR4A1, NRF1, OGG1, PAX4, PAX5, PBX1, PBX3, PGR, PHF8, PIM1, PKM, PML, POU2F1, POU2F2, POU5F1, PPARA, PPARG, PRDM1, PTEN, RAD21, RARA, RB1, RBBP5, RBL2, RBPJ, RCOR1, REL, RELA, REPIN1, REST, RFX5, RREB1, RUNX1, RUNX1T1, RUNX2, RUNX3, RXRA, SAP30, SIN3A, SIX5, SMAD1, SMAD2, SMAD3, SMAD4, SMC1A, SMC3, SNAI1, SNAI2, SON, SOX10, SOX2, SOX9, SP1, SP2, SP4, SPI1, SRC, SREBF1, SREBF2, SRF, STAG1, STAT1, STAT2, STAT3, STAT5A, STAT5B, SUMO1, SUMO2, SUPT5H, TAF1, TAF15, TAF7, TAL1, TBL1XR1, TBP, TCF12, TCF21, TCF3, TCF4, TCF7L2, TEAD1, TEAD4, TET2, TFAP2A, TFAP2C, TFAP4, TGFB1, THAP1, THAP11, TLR2, TLR4, TLX1, TLX3, TNF, TNFSF12, TP53, TP63, TP73, TRIM24, TRIM25, TRIM28, TRIM32, TWIST1, UBTF, USF1, USF2, VDR, WDR5, XBP1, YAP1, YY1, ZBTB16, ZBTB17, ZBTB33, ZBTB7A, ZEB1, ZEB2, ZIC1, ZNF143, ZNF384, ZNF76
